Paper: PMC7102332
Gene lists read by software from the paper's tables and supplementary files (Rummagene). Names were converted to human gene symbols, whatever the organism studied; row order is not kept.

Column: 705_2016_Article_3039.nxml--Cytokine
Caption: The mean values of the **2**  Mean values (pg/ml) of the 27 cytokines in non-severe (NS), severe (S) and fatal (F) HFRS patients and in the control (C) group. Significant p-values between groups are shown (Mann-Whitney test). N, number of samplesL-1bIL-1raIL-2IL-4IL-5IL-6IL-7IL-8IL-9IL-10IL-12IL-13IL-15IL-17EotaxinFGFG-CSFGM-CSFIFN-γIP-10MCP-1MIP-1aMIP-1bPDGFRANTESTNF-αVEGFIL10/TNFα
Genes (15): CCL2, CCL5, CXCL10, IL10, IL13, IL15, IL17A, IL1RN, IL2, IL4, IL5, IL6, IL7, IL9, VEGFA
